Paper: PMC4399004
Source: Rummagene, which extracts columns of genes from supplementary tables. Genes are given as human symbols even where the study used another organism, and not in the table's order.

Column: v1.xml-Table_2-Symbol
Genes (13): CSNK1E, DBH, PPP1R1B, DDC, DRD5, DRD3, DRD1, DRD2, ANKK1, COMT, SLC6A3, TH, DRD4

Column: v1.xml-Table_3-Gene
Genes (9): DBH, DRD3, CSNK1E, DRD1, DRD5, DRD2, DDC, COMT, ANKK1
